Paper: PMC12608216
Gene lists read by software from the paper's tables and supplementary files (Rummagene). Names were converted to human gene symbols, whatever the organism studied; row order is not kept.

Column: sensors-25-06567.nxml-Table_2-No
Genes (8): C12orf57, C2, C3, C4A, C5, C6, C7, C9
